Paper: PMC9640644
Source: Rummagene, which extracts columns of genes from supplementary tables. Genes are given as human symbols even where the study used another organism, and not in the table's order.

Column: 41467_2022_33628_MOESM16_ESM.xlsx-Fig_3b-Unnamed_2; 41467_2022_33628_MOESM10_ESM.xlsx-Suppl_Data_7-Unnamed_4; 41467_2022_33628_MOESM9_ESM.xlsx-Suppl_Data_6-Unnamed_2
Caption: twelve (involving ten loci) from subgroups. The latter, in particular, included three subgroup-specific loci: rs111442**7**  Supplementary Data 7
Genes (73): LOC400499, BRD10, OTULINL, ITGB8, IP6K3, RERE, RANBP6, TSLP, TSPAN8, ERMP1, EMSY, TBX21, UBAC2, MAP3K14, ZSCAN31, RAB5B, GADD45G, RORA, BLTP1, IL33, OSTF1, LPP, THAP12, IL4R, MED1, RAD51B, IL2, PLXNC1, IVL, TBL1XR1, BACH2, ZNF652, CDK12, COX10, IL1R1, IL7R, DPT, NIBAN2, ADAMTSL3, D2HGDH, IL21R, ADORA1, SLC7A10, OSBPL7, HLA-DQA1, GSDMB, CD247, CLEC16A, SMAD3, LRP1, GATA3, HRNR, SEC61B, P4HA2, STAT6, KIF3A, WDR36, THRA, NDFIP1, BCL2L11, FADS2, IRF1, GLDC, IL33R, PCNT, RUNX1, ADAM19, PTPRK, SLC25A46, ANKRD11, GLB1, CXCR5, IL13
